Gene lists read by software from the paper's tables and supplementary files (Rummagene). Names were converted to human gene symbols, whatever the organism studied; row order is not kept.

Genes (77): ADM, ALDOA, ANGPTL4, ANKRD37, BHLHE40, BNIP3, BNIP3L, CA9, CCL11, CCL2, CCNG2, CDH5, CNMD, COL18A1, COL4A3, CXCL1, CXCL10, CXCL5, CXCL6, CXCL8, CXCL9, DDIT4, EGF, EGLN1, ENO1, ERBB2, ERO1A, FGF1, FLT1, GBE1, GPI, GYS1, HGF, HIF3A, HK2, HNF4A, ID1, IFNA1, IFNG, IGF1, IGFBP3, KDR, LDHA, LEP, LOX, MIF, MMP2, MMP9, MXI1, NDRG1, NOS3, P4HA1, PDGFA, PDK1, PFKFB3, PFKFB4, PFKP, PGAM1, PGF, PGK1, PLAU, PROK2, PTGS1, S1PR1, SERPINE1, SLC16A3, SLC2A3, SPHK1, THBS2, TIE1, TIMP1, TNF, TPI1, TYMP, VEGFA, VEGFB, VEGFD
Column: 2626374.f1.xlsx-Tabella_sistemata-Gene_symbol
Caption: Raw data (ΔΔCt) from RT-qPCR experiments are presented in Supplementary Table 1  Click here for additional data file

Paper: PMC6724439
